Gene lists read by software from the paper's tables and supplementary files (Rummagene). Names were converted to human gene symbols, whatever the organism studied; row order is not kept.

Genes (20): EEF1D AP3M1 NUP54 FCAR CD40LG SDC2 TJP1 GAA LAMC1 CCR5 ESR2 ARHGEF1 CD2 MANEA PLS1 FN1 UBE2D1 MKNK2 NFKBIB AP1S2
Column: 41598_2017_Article_10272.nxml--Gene_Name
Caption: We investigated the **1**  Genes encoding proteins associated with HIV proteins +, upregulated; −, downregulatedCD2CD40LTAF9,CDK8,MED21AP1S2AP3M1CCR5FN1LAMC1MANEANUP54PLS1SDC2TJP1UBE2D1FCARMKNK2ARHGEF1ESR2EEF1DGAANFKBIB

Paper: PMC5573355
